Paper: PMC9135696 (part 2 of 2)
Source: Rummagene, which extracts columns of genes from supplementary tables. Genes are given as human symbols even where the study used another organism, and not in the table's order.

Column: mmc5.xlsx-Table_S4-Unnamed_1
Caption: proteins in the microvessels and 2,494 proteins in the myocardia were identified (Figures 2B–2D; **Tables S4**)  Table S4. All protein identified in region-resolved myocardia from COVID-19 and control heart tissue samples by laser microdissection technology, related to Figures 2 and S3
Genes (2323): CES1, LSM1, GSPT1, ENO2, CAPG, DDX6, PTGES3, SNTA1, MPC2, ANXA2, PCNA, MT-ND2, HINT3, LRRC40, ENSA, RAB23, AK2, BST1, PHB2, PDCD5, SUOX, TMEM205, EPM2A, ACOX2, ACOT11, UBXN6, SOD3, GLG1, HSD17B8, TRA2A, NPPA, SEMA3C, HSPBP1, CCN5, RBMX, METTL26, RAB6A, CMA1, XPNPEP1, CUL2, COL6A6, TYMP, RAB11B, NUBPL, SLC8A1, PALLD, RTRAF, PTGFRN, ANXA6, NDUFA1, OGDH, SPON1, PRPH, TCP1, ACADVL, RPS3, USP14, CLGN, GLRX5, KRT82, MYL3, NUP160, HIBADH, HPRT1, TKT, TSPEAR, NAXD, HLA-A, ACTR2, PKM, PACSIN3, MRPL46, RPL7A, AARS1, ADH5, HSPA2, COQ6, ACACB, HTRA2, MAPK3, PDXK, ITIH5, SORD, ECHDC2, LAMTOR1, SELENBP1, PPP1R13L, CAT, BCS1L, COLGALT1, ASPM, MARCKS, SNRPD1, TANGO2, TMEM43, ALDOA, ACP1, GBP1, IGLL5, LDB3, PSMD3, ACTN4, TAB1, GPD1L, PPP2R1A, ABCE1, HBA1, EPS15L1, TUBG1, PLA2G2A, DNAJA3, PLPBP, EHD4, FASN, DHCR7, PALMD, EIF2S1, RABL6, MYOZ2, SUGT1, KRT5, MRPL17, AGRN, SLC30A9, SF3A1, HRNR, CCT5, DUSP3, NIT1, PRXL2A, TMEM33, CSTA, LACTB2, PRKCSH, LTBP1, MYADM, SKIC3, MAP7D1, EMILIN3, HIBCH, ACLY, GIMAP4, RETN, LANCL1, FTH1, CHD6, BUB3, CRIP1, CCS, MINDY1, FAU, DES, ALDH1L1, SLC25A1, MAGOHB, CLU, NSFL1C, ARCN1, APPL1, TPR, ITGB1, SRI, RPL8, ACTA2, ATP6V0D1, CHGB, SIRT2, GAS6, EEF1A2, FSD2, SERPIND1, ESYT2, NDUFB4, SLC25A24, CALCOCO1, SAMM50, RHOT1, ALDH6A1, DMD, ARPC1A, LEMD2, TMEM212, HMOX2, CAVIN4, NRAP, STING1, CD81, MARS2, ACSS1, HNRNPH1, COASY, NDUFV2, ADI1, ATP5IF1, LYPLAL1, SMYD5, SFXN1, RPL28, GDI2, PABPC1, FUNDC2, TPP1, ANXA5, DDB1, EIF3L, LRP1, NNMT, RPL24, TMEM70, FXR2, XPNPEP3, PCYOX1L, NUDT2, RPL10A, RPS3A, COPS2, KRT14, RPS8, PITHD1, PAM, DCTN2, HNRNPA2B1, CRELD1, MIF, TAMM41, PARK7, FLG2, MOCS2, TMX2, TSTD1, SND1, SOD1, NUDT8, CCT8, COQ3, HNRNPL, MYH11, RRAD, NUDCD2, NDUFS2, AUH, PEA15, NTN1, AOC3, PTX3, LBP, SKP1, TUBB2B, COPS4, DSC2, GFUS, FAF1, H1-2, NTPCR, CTNNB1, CALD1, POPDC1, NARS2, PGAM2, TUBA1B, ARMC1, SEPTIN11, GJA1, ACTN1, NDUFS7, EARS2, VWA1, LGALS3BP, TPM3, MT-ND6, ECPAS, RAB18, DSTN, ABCD3, PKN1, EIF4A2, BCKDK, TMX3, GSTM1, PPP1R12A, FHL1, HINT2, STOML2, CRAT, SAR1B, CTNND1, PSMD1, HSPD1, H2AC21, CILP, COX5B, BCL2L13, IMPDH2, RPL11, PSMB1, AIMP1, NES, SACM1L, ELAVL1, NDUFA10, MFAP2, CIRBP, EFEMP2, ATP6V1A, MRRF, MCUR1, CACNA2D1, TRIM28, CYP2J2, PPIA, HSPB1, NCSTN, USO1, LUC7L2, SPG7, LDHB, HSPA1L, FLOT1, NDUFA6, ATP5MF-PTCD1, DNLZ, MMAB, CKMT2, SEC22B, PFKP, RPL35, MRPS33, RER1, EIF3F, EIF2B3, DLD, RBPMS2, TMED2, GPD1, NAA15, RPL6, PUF60, VCP, QDPR, PGRMC1, TNS1, HLA-DRA, PSMB6, CPQ, CD163, SLC25A5, SCCPDH, LPA, AAMDC, HSD17B10, ACOT9, RPL34, APEX1, G6PD, COL4A1, ARL2, CAVIN3, ILF3, CSRP3, CYB5A, ZRANB3, CNPY4, HSPA5, POPDC2, IMPA1, IMMT, PAPLN, RPS21, RPL15, SYNCRIP, LTF, LMNB1, SORT1, RAB10, UQCRC1, FBXO40, SERPINB1, DNPEP, PFKFB2, DYNC1H1, ADPRHL1, RBM39, MYH7, EIF3A, SORBS2, COPB1, NUCLEOLIN, TMEM143, C1QBP, DDX3X, OPA3, LARS1, PRKAR2A, EFEMP1, CYGB, MAPKAPK2, MTCH1, LONP1, IGBP1, SEC24C, PFAS, MFGE8, PDXP, ADA, RCN1, LDHD, GPX3, ABHD14B, KYAT3, A2M, JUP, RRM2B, GNG7, DBNL, PPP1R14C, COQ7, YWHAB, CD93, CLTC, C8G, NDUFB2, FGB, IDH3A, NUTF2, DDX17, FKBP9, RPL21, TMEM63A, BCAM, NACA, PABPN1, PPFIBP1, MYO18A, LARP1, LMAN2L, PRKAR1A, PTPA, SLC2A4, CCT6A, RNH1, CSPG4, RAB12, AZGP1, NUDT19, S100A4, PSMC3, CLTB, RPS7, MAPT, ISG15, STT3B, ABCF1, ACAT1, FDX1, CCDC127, RAB21, SORBS1, ACSL3, BMP10, THOP1, PGLYRP2, MTR, MRPS22, THBS1, SIRT5, HACL2, PRKAA2, SDHAF2, STX4, EGFL7, HNRNPF, AGK, GRAMD4, ITGA5, RAB8A, SLC25A3, APEH, ECH1, VARS1, CDKN2C, MT-CO2, IST1, DDX39B, EXOG, SLC29A1, ESD, COL6A1, ALDH9A1, TMEM109, BCAT2, L2HGDH, CIAO2B, CYB5R3, UBL4A, HADHB, TACC2, CAMK2B, AP2S1, RSU1, RPS20, AP2B1, MYH4, OBSL1, CHDH, LRRFIP2, RUVBL2, PRKAA1, RRAS2, FHL2, ALDH3A2, SDHB, CRP, CSK, PC, POTEI, PAFAH1B1, HUWE1, TAP2, TBCB, SYNE1, DNM2, SARS1, ELOB, FYTTD1, APOL2, ALKBH4, EIF4G1, STX8, CTBP1, CTSB, TAX1BP3, SDR39U1, IVD, CLUH, GNB2, HRC, ADHFE1, KRT78, USP10, BSG, ABAT, ALDH18A1, DNM1L, CHMP3, OGN, DPYSL4, NDUFB1, FYCO1, FHIT, TPI1, SLMAP, NDUFA2, COL14A1, ACTN3, FERMT2, S100A11, ACTG1, UBA1, ACP2, GSTK1, SP100, MPO, PSMC5, ADH1B, GOLGB1, CCT4, PPIF, CD55, CMAS, SURF1, CLIC1, MICOS13, FAH, ANP32A, KPNA3, EIF5A, HSPH1, NPEPPS, PSMA3, CAPN2, OTUD6B, NSF, ALDH5A1, LMAN2, IFT27, ADSS1, STAU1, POF1B, ORM2, CA4, ANKRD2, FHOD3, SART3, PLEC, SLC16A1, EIF4E, CAPNS1, ARPC5L, NDUFS1, EEF1D, SDCBP, SEPTIN10, TLN1, TNNI3, RAB14, CPB2, PFDN6, SVIL, NPTN, MAPK1, TRMT10C, FOLR2, ITLN1, SERPINA3, MTDH, COPB2, SLC75A1, PRKAG2, NDUFAF5, PML, PNPO, RPL4, PGM2, ACE2, TNNI1, ATP5F1C, VPS26B, SF3B2, TBC1D9B, SNRPA1, MT-CO3, PYROXD2, CRIP2, UBE2N, SDHC, DMPK, COA3, KPRP, EEF1G, MAP2K1, DMTN, MCEE, TPM4, SPEG, DSG2, CMBL, GALE, FMO4, MT-ND4, ACADS, RAB3GAP2, GPNMB, LIPE, SYMPK, ASAH1, PLCD3, RHOT2, KRT33B, GAPDHS, EIF3D, UQCC1, CAVIN2, TMED9, SNTB2, MACROH2A2, ENO3, S100A1, MTHFD1, RAB5B, VDAC3, MYO1B, MYBPHL, SMPX, PDK3, NDRG1, TIMM8B, COX6B1, TCERG1, PSAP, BCKDHB, NID2, SEPTIN7, GNAO1, KRT2, PLS3, PHYHIP, PRKAR2B, PSMA7, COL12A1, CBR1, ERP29, PACS1, RPL3, NUMA1, TNPO1, MCAM, SLC2A1, PFKL, XIRP2, FNTA, MYO18B, VPS29, EIF2S3, GPC1, NUCB2, MRPL27, PGK1, P4HB, FIS1, AFG3L2, RPL9, CDK4, PSMD14, LAMA4, RPL18, CFD, UNC45B, PSMA5, KGD4, IGF2R, LRPPRC, GPX1, DYSF, SRRM2, VCL, SARS2, PHGDH, MTARC2, ECI1, KHSRP, RPL18A, BCL2L1, TRAP1, RPS6, ABLIM1, PRDX1, PSMD6, AHNAK, AP1M1, HSDL1, GSTM3, DAND5, GAA, MYH14, ARL3, GABARAPL2, NAA25, PPA2, PRKRA, UBA5, EHHADH, CAST, COQ9, MACROD1, CP, GPI, ISCA2, DHRS2, SLC27A1, FN3K, NDUFV3, ME2, ATP1A3, PMPCB, CMYA5, CYB5R1, LAMB2, RPN1, HK1, MYOM1, AKR1C3, CAND2, MYL6B, AHSG, F10, IPMK, QTRT1, PTGES2, EIF4B, CKB, UQCRFS1, MLYCD, SLC44A2, CSTB, MDH1, AK4, SSR4, ACAD9, BST2, LRPAP1, CTNNA3, DNAJB11, LDHA, ACSL1, FBLN1, SERPINC1, TXNDC5, CUL5, FXR1, MCU, HSPA12A, PTDSS1, NDUFC2, CPSF7, PPME1, OTUB1, CDH13, RPS2, RTCB, APOB, DCTN3, STYXL2, BLVRA, CFL1, ADAMTSL4, ANKRD1, ATP5ME, PHKB, HSPA12B, TXNDC12, ITIH1, HPCAL1, CLYBL, ILK, ADAMTS4, TSPO, PSMA1, TIMP3, APOOL, RACK1, COMT, UBE2V2, CBR4, RBPMS, ARHGAP1, MRPS28, NHLRC2, CTTN, PSMD13, RDX, FXYD1, SERPINB9, LYRM1, MRPS34, TGFBI, IDH3B, STK38L, CPNE1, KPNA4, ARL1, PERM1, DNAJB6, MRPL18, SCRN1, RALA, PPP2R2A, MFAP4, LACTB, PLCL1, EPX, CYRIB, DAG1, WARS1, POTEJ, UFM1, CALR, COPG1, GNA11, AP2A1, FKBP4, APOA4, PDP1, OPLAH, TSLIG3A, AARS2, BDH2, NEBL, SHMT2, PMPCA, COPA, CLIC5, RPS14, KRT1, GPT, STRN, DHRS4, MAT2B, COPS8, EPDR1, MYL6, YWHAE, CACYBP, MECR, SCRN2, RO60, HP, IPO7, SLC27A6, CTSG, RBKS, HK2, MEMO1, SERPINE2, CYFIP1, NDUFB9, ALDH7A1, USP9X, PBXIP1, CRK, GPX4, RBBP4, UQCRH, KCTD12, GLUL, SGCA, ARPC5, BAG3, UBA3, PSME3, PRDX5, DDX5, AGL, H3-7, C6, DTNA, APOH, PDIA4, S100A6, CA1, DAD1, NIT2, VASP, ATP5MG, TNC, AKR1A1, SLC25A20, FARSB, MYPN, FDPS, MAVS, MPDU1, GSTP1, NRDC, SERPINB6, NME1-NME2, STRN3, RPL13, HMGB2, TCHH, LRRC47, HSP90AB1, CSDE1, H1-4, HPX, ERP44, TARS2, ACSS2, CAND1, TIPRL, SLC25A6, PTPRC, VPS18, CCDC124, NIBAN2, RPL14, H4C1, NEXN, MRPS12, HTRA1, RPS4X, ETFA, DECR1, APOE, SRSF3, CTNNA1, STAT1, CD44, RPIA, TM9SF4, OXSR1, TCAP, CPVL, KANK2, LHPP, ETFB, MYH13, TBC1D17, MT-ATP6, PLGRKT, MAIP1, FAM120A, CSRP1, ATP5F1D, MRPS35, CD47, NARS1, ACSF2, GNB1, TAPT1, LAMP2, TUBB2A, CLIP1, LASP1, TIMMDC1, PITRM1, COX20, TIMM9, KRT16, LMO7, KRT6A, CYC1, SYNPO2L, NDUFA7, SRPX, YWHAZ, ITGA1, SUCLG2, FUBP1, QSOX1, ITIH3, PSMD8, PKP2, ATP6V0A1, CFHR1, LMNB2, VAT1, CAP2, GAPDH, EPHX2, APCS, DUT, AIFM1, MPST, MT-ND5, ARVCF, FLNA, GSR, PSMB2, PET100, PCBD2, SSBP1, RABGAP1L, GOT2, DLAT, UBE2V1, CPNE3, PANK4, MSN, CYBRD1, GNAI2, DDOST, PTPN1, STAB1, KRT35, COX7A2, MRPS27, PAFAH1B2, SARNP, VPS35L, ACAD8, RPL3L, PPM1F, PTER, PDLIM3, ERAP1, GCDH, CPOX, MKLN1, TIMM50, NT5DC2, SMIM20, TOMM22, PAICS, FSCN1, RPL13A, OCIAD1, USP15, C8orf82, UQCRC2, TNXB, ACTB, PALM, ATXN10, CISD1, LYZ, MARS1, GRHPR, NUDT4, PSMA4, C2, YARS1, ITGB4, BLOC1S2, KIF5B, PTK2, IDH2, HARS1, PPP1R12B, PNPT1, SNTB1, RELCH, DMAC2L, MRPL11, KLK13, PDGFB, SRSF11, CFH, SMC1A, RPS25, NDUFS3, ERGIC1, GLS, ANXA4, MOGS, C9, CYCS, EPB41L2, NEK9, GNAS, PCCB, MRAS, ALB, DTYMK, FAHD2A, KARS1, TMEM245, DERL1, LTA4H, TUBA4A, ATP5PO, PDK1, HYOU1, HNRNPD, MDH2, NME1, B2M, KRT18, CPPED1, NDRG4, ITIH2, TMX4, CHCHD2, MATN2, RPS28, SERPINB12, NAP1L1, PURA, SNRNP40, CLEC3B, DPH5, RPL27A, ENOPH1, MRPL38, MRPL49, AKAP1, ADRM1, ITGA6, EIF4A1, TIMCC, MSI2, DCD, VPS26A, TINAGL1, MT-ATP8, TNNT2, VSNL1, BZW2, ARFGAP3, FABP3, NEDD4L, HNRNPA1, USP5, MYMX, MRPS2, EXOC7, HLA-B, ELOC, SRP68, DDRGK1, ACTR10, ITGA7, ABHD10, PDE3A, MYOC, RARS1, PYGM, TMEM65, SYPL1, RTN4IP1, ATAD3A, GMPPA, HP1BP3, CAP1, CMPK2, GLIPR2, OVCA2, LETM1, DPYSL3, TLN2, STAT3, OLA1, PRAF2, MAGED2, C8A, TUFM, LAMTOR3, CAMK2D, NDRG2, COMTD1, FERMT3, RAB6B, SRSF9, PSMD11, LUM, FARS2, NDUFB5, PROB1, RPL38, CAPZB, RPS9, LYRM2, NDUFA3, TPP2, RTN4, AHSA1, ALDH1A1, GNG12, SSRP1, NOP56, OXA1L, SMTN, ABCB10, RASIP1, ISOC2, MYL4, FABP5, TXN2, LYRM4, SLC4A1, ADD1, C5, PHB1, PPOX, FITM2, CFAP99, PFDN4, TM9SF2, SFPQ, PDLIM1, ART3, HDHD5, VPS13A, HSD17B12, SNX2, ARSB, RPS16, MECP2, NDUFB3, HNRNPK, TF, CDH2, VAPA, PECAM1, CRYM, VIM, MACF1, MRPL19, MAOA, SLC35A4, SARM1, HEBP1, ACTA1, SEC11A, COX6C, CDS2, PGAM1, DSP, MCCC2, PDHA1, NDUFB7, PCBP1, MYH7B, H1-0, CTSS, SKOR2, PTGR1, MATR3, TPM2, ACYP2, TXN, HMGCS2, PDK4, FMC1, NID1, TUBB, NCEH1, CHST14, BLVRB, HDHD2, MMAA, H1-10, RPL36, FBLN5, PSMA2, FH, COL4A4, ETFRF1, DLL4, GLO1, BAG6, CHCHD7, PLD3, SPRYD4, VPS45, HMGB1, FLOT2, TMED10, STRAP, MFAP5, UCHL1, SPTB, COL6A2, RPL29, HAPLN1, CNDP2, RIDA, UBN2, RPSA, EPRS1, GLOD4, SERPINA7, ADIPOQ, UBAP2L, GYS1, COL6A3, FKBP2, DNAJA2, TUBGCP3, ACOT1, CPT1B, PRMT5, HARS2, TPD52L2, ABHD11, RDH14, DYNC1LI1, SPR, MRI1, PPP5C, CAV1, NADK2, NIPSNAP1, FBLIM1, RAC1, ACAA2, HSDL2, NAMPT, TXNL1, DCTN4, DCPS, TMOD3, VBP1, CS, SEC16A, SERPINH1, SYNPO2, OAS3, WNK1, SET, USP11, COBL, ECHS1, UQCC2, PSMD4, DDT, DSG1, SYNPO, ABI3BP, HDLBP, ALDH4A1, MYH9, SNX1, HEXA, COQ8A, MICAL3, PPCS, PREP, KLHL31, PLIN3, ME1, SGCG, VWF, ANXA7, PSMD7, POLDIP2, SCO1, TMEM11, MRPS23, CIAO3, MIX23, SIAE, RUVBL1, INHBC, EEA1, DLST, LCP1, NIBAN1, KRT8, PPP1R3G, NSUN2, ACAD11, KDSR, MYBPC3, LYRM7, COL8A1, PSMC1, COX7C, PDHB, KRT10, LRRC20, RAB17, FDXR, SPCS2, LMNA, RPL31, CA2, ASPN, MYLK3, CD36, MTIF2, NAGK, ISOC1, PGM1, MRPS14, APOA1, JMJD7, NDUFV1, REEP5, VTN, NAPRT, LSM6, PSMA6, NOL3, UBR3, MYL7, ATP2A1, SEC23A, PSMD5, PSMC2, ATP1B1, SERBP1, CSE1L, MYG1, AP1S2, PLCXD3, TIMM13, AP3B1, SNRPD2, PPIL1, PDHX, RPN2, AK3, NDUFA5, ABCB8, PSME2, SPTAN1, ENDOG, PRDX4, YBX1, EZR, TBCD, U2AF2, LSM3, MMUT, RMND1, ETF1, ATP6V1B2, SH3GLB1, COL4A2, MT-ND3, SRSF1, MAPRE3, TIMM8A, SPP2, GSK3B, PPIB, NUDT16, RPS12, OPA1, MYL2, TP53RK, METAP2, SNX12, RPS13, UBA6, CCT7, SFXN4, AASS, CA3, GOLGA4, RPL30, LIMCH1, PROS1, EIF2B5, EPN1, CDV3, PSMD2, GOLT1B, FBLN2, SYNM, PFDN1, UFD1, KRT6C, KRT86, AIDA, PCBD1, TFG, CYB5B, ORM1, LCLAT1, M6PR, CAVIN1, ACAA1, TECRL, ELANE, YWHAG, LAMTOR4, DHX15, GFAP, PTGIS, LONP2, SNAP23, ROCK1, FN1, OR6N2, COPS5, HSPB6, TMSB4X, PGM3, MYLK, DNAJC19, PPM1K, ITGB1BP2, GET3, GPS1, FMOD, HINT1, EML1, MRPL12, BLTP1, ATPAF1, F13A1, COL4A6, CCT3, LZIC, KRT9, PCYOX1, GALM, SOD2, FASTKD5, NHERF1, DDAH1, PLEKHA5, PA2G4, NONO, RYR2, HNRNPR, APOM, COX7A1, FAM151A, ANK3, IGFBP2, RAB7A, SLC25A12, RRBP1, PGD, ACO2, NIPSNAP2, PCYT2, LAMA5, NTMT1, POTEF, PTGR3, ARL6IP5, MAP4, SEPTIN9, FAHD1, PRR12, CKM, LAMP1, SRSF7, SLIRP, LPCAT3, CORO1A, SFXN3, NDUFB10, FCGRT, PPP1R7, POSTN, PSMD9, CISD2, ELN, EIF4H, RPLP0, EEF2, ITGAV, APOBEC2, PSMC4, HSP90AA1, C1QC, MPC1, TACO1, SMG5, RPL5, PSMD12, AP2M1, RPRD1B, KLHL8, MYOM2, PLIN5, EFHD1, TIMM21, PDAP1, SGCD, TFAM, CRKL, PSME1, SETD7, UFL1, PFDN5, PSMB5, TUBA8, LETMD1, TIMM44, COL15A1, XRCC5, IARS2, CAV2, UGGT1, TOLLIP, FUBP3, ARHGDIB, THY1, UBE3A, PRDX2, RPS11, EIF3E, HBB, ACHE, ATAD1, FGG, MXRA7, MYH6, MYOM3, EHD3, TNNC1, LTBP2, S100A13, ETFDH, ATIC, GSTM2, SNX3, DCTN1, CTSD, ARF4, ATP5PF, SLC4A3, DARS2, LYPLA1, RPS19, COL18A1, GDI1, PCM1, KPNA6, PDK2, C10orf71, NAP1L4, PPIL3, TANC1, TMEM223, STBD1, SPATA20, BAX, SGCE, GSS, HEBP2, HSD17B4, ALDH2, AP1G1, TMLHE, C4BPA, KRT85, DBT, ADK, ERH, GPD2, TRIM72, EIF4G2, LNPEP, PYGB, EMD, D2HGDH, TECR, ARPC3, OXCT1, TGM2, EIF3I, RPS26, ANXA1, DHODH, PCMT1, GRPEL1, YBX3, PPP3CA, PLG, DDAH2, C3, HRG, KPNB1, TKFC, TARS3, SUCLG1, ENO1, EHD2, ECM1, F12, PGLS, SAMHD1, CDC42, MYH10, DARS1, PCCA, NDUFB8, PSMB4, FBP1, AK1, EEF1B2, VCAN, ALDOC, AASDHPPT, F2, PDLIM4, HBD, PGAM5, PCBP2, ATP5F1A, ALDH1B1, TUBB6, ACTN2, WFS1, UBE2M, EML2, NIPSNAP3A, TOM1L2, ERLIN2, PABPC4, HSP90B1, MIPEP, HACD1, MRPS24, NRAS, MSRB2, ANXA3, HNRNPC, RABEP1, DNAJB1, CISD3, CES2, NDUFS4, CAPN1, IGFBP7, VTA1, FUCA1, ALAD, SBDS, LMOD2, KRT17, REXO2, ARL15, NNT, SRL, KNG1, MYH1, AEBP1, HADH, IDE, NDUFAF1, GMPPB, APOO, EIF3B, OLFML3, TMEM126A, ACADSB, UGDH, ACOT13, EWSR1, SYNGR2, JPH2, PRKDC, FABP4, HNRNPM, MVP, VAPB, POR, PTCD3, HAX1, ATP5PD, EPB41L3, TRAPPC4, CASQ2, ALDH1A2, PRPSAP2, TJP1, UBE2K, SGTA, NDUFS6, GSTT1, DPP7, HSPB3, RAB1B, ALYREF, EXOC4, CCDC141, SFRP1, RBM3, DGLUCY, EIF6, TAGLN2, PRKAB2, FILIP1, DNAJB4, NLRX1, H2BC26, SERPING1, CRYL1, KPLCE, GLRX, AHDC1, VPS35, MAP1B, NCAM1, ACTR3, NDUFAB1, CRYAB, PDCD10, DCXR, SLC25A11, SDHA, MRPL3, PAFAH1B3, ASS1, RPS5, PNP, MYOT, SERPINF1, NPHP1, CNN1, UCHL5, PHKA1, CORO1B, SCFD1, RPL35A, HSPA4, FGA, RMDN1, TAGLN, ATP1A2, COL28A1, KLHL41, ATP1A1, ATP2A2, CLIC4, DHX9, COL5A3, MRPL39, VDAC2, SIRT3, YTHDF2, ATP2B4, KTN1, NAXE, NFU1, EXOSC4, PHYKPL, PTPN11, COMMD2, SNRPE, GART, GALK1, COMMD4, PALM2AKAP2, CD9, PHPT1, SPCS3, PDLIM5, COPS6, DYNC1I2, EIF3G, HSPB7, UQCRB, TRIM54, NME3, FTL, SPTBN1, UGP2, BAG2, STMN1, COL21A1, HNRNPA3, DKK3, KRT77, GCN1, FLII, COQ5, DBI, PGM5, BPHL, TUBB4B, CHMP4B, GYG1, MLIP, NIPSNAP3B, MCTS1, RELA, XRCC6, SCARB2, COL1A1, DRG2, ICMT, CXCL12, NDUFA13, NDUFA11, LAMA2, DHFR2, CDC5L, NAPA, MRPL1, RRAS, MRPL4, MB, RAB2A, PRELP, PRMT1, TMCO1, RNPEP, EPS15, PSMB7, SEC63, TRIP10, TALDO1, PLIN1, TXNDC17, UBXN1, HSPA9, EMILIN1, IPO5, BLMH, MAOB, ATP5MK, BKGD, LGALS3, FLNC, HNRNPH3, ACSS3, OGDHL, ATP5PB, MYO1C, EIF2S2, PEPD, HADHA, CAPZA1, ADIRF, GOT1, SUN2, MAPK14, PRUNE1, BGN, COX14, ECHDC1, STX7, PDLIM7, SRPRB, PPP1R12C, TMOD1, ABCB7, PRKG1, HAGH, THSD4, PARP1, ACTBL2, PSMB3, ZNF318, CMC4, TARS1, SEC31A, RAN, MTFP1, UQCRQ, PFKM, NFS1, NDUFS5, NDUFAF4, SEPTIN2, RTCA, SERPINA5, CHMP6, BPNT1, GC, SMU1, SF3B3, HIGD1A, HSPB8, PDPR, MRPL41, SH3BGRL, UBR4, TGFB1I1, MRPS31, FECH, PGRMC2, RNF14, LGALS1, STIP1, DPT, SLC27A4, IBA57, CCDC22, YWHAQ, S100A9, PFDN2, PFN1, NMNAT3, PLEKHA7, MRPS9, DCPH1, PIGK, AMBP, RPS18, ECHDC3, SLC25A13, ECI2, GSTO1, KRT31, PMVK, LRG1, SPOCK1, CRYZ, PXDN, PTRH2, PARVA, IRF2BP2, APOA2, FLNB, IDH3G, TST, MFN2, CST3, ZYX, FKBP3, PSMC6, DIABLO, DBN1, NDUFA8, RAD23B, ARPC2, IQGAP1, PGP, PDIA3, ARHGDIA, NDUFAF3, COX5A, ARHGAP17, OBSCN, AKR1B1, STOM, COXFA4, PRPF8, SQOR, CPT2, PDCD4, MGST3, HDDC2, TXLNB, ANK2, DAP3, SLC25A4, COPS7A, HSPG2, ARMCX1, RPLP2, NENF, RPL32, PTMS, HHATL, PDIA6, ASPH, RPL12, SH3BGRL3, NRP1, TOMM5, DNAJC11, LTBP4, DYNLL2, MT-ND1, FITM1, PRDX6, ATPAF2, DOK7, COA4, DNAJC7, MYH8, MT-CO1, GBE1, PEBP1, RTN2, CMC1, EOGT, RABGGTA, DPM1, DCN, AKAP13, SNX6, TM7SF2, C8B, EPM2AIP1, STUB1, TOM1, EMC1, TP53I3, ADD3, CCT2, HSPA8, ITIH4, DCUN1D5, ATP5MF, MTX2, TMEM167A, TTR, EPHX1, SSPN, C6orf136, CHCHD3, MRPL37, XIRP1, UTRN, ACTR1A, MSRA, GANAB, HOMER1, ANXA11, PDCD6IP, PTMA, LMAN1, LSS, SUB1, NT5C, COQ10A, UBE2G1, CPA3, MCCC1, PPP1CA, PPP1CB, EFTUD2, AKAP12, SUPV3L1, ABCF3, MLEC, AKR7A2, STXBP1, SRM, PODXL, HSPE1, ARGLU1, SMYD1, GRB2, AHCY, DPYSL2, GLUD1, MAP3K20, F9, YWHAH, THBS4, H1-3, TBCA, COL5A2, NPM1, GGT5, MYH3, TOMM70, DDX1, CORO6, CUL3, TRAPPC3, COL3A1, RPL7, ACAT2, YKT6, RDH13, RAB5A, GAPVD1, PLIN4, ACO1, G3BP1, NDUFB11, RPS15A, APMAP, MT-CYB, SERPINA1, LAMB1, CANX, DRG1, OSBPL9, RPS23, MRPL23, NDUFA12, GSN, EIF2AK2, SGCB, FBN1, NDUFS8, EIF1, TRIOBP, VDAC1, SH3KBP1, ELP3, PIP, CMPK1, MAT2A, GNS, SUCLA2, ASPG, STK24, GFM1, QARS1, NEK7, LPP, TXNRD1, S100A8, TFRC, CHP1, DPP9, MGST2, HNRNPU, VPS37C, THEM6, SKIC8, NDUFB6, TWF2, ARMC8, SLC25A10, LAMC1, AFG1L, MACROH2A1, PHKA2, ILKAP, C1QB, RPL23, OLFML1, MYZAP, DHTKD1, EIF5, HBA2, MRPS7, CTSZ, SRPRA, NDUFAF8, AGT, UQCR10, CKAP4, HACD2, A1BG, CALU, PRDX3, RPL27, NDUFA9, COL1A2, TPM1, MAN2C1, MAPRE1, CUL4A, HNRNPDL, FRY, VWA8, CFL2, PLEKHA1, IARS1, EHD1, MTCH2, ABHD16A, NUCB1, GPAT3, CORO1C, PDCD6, PRKCQ, H1-5, TOR1AIP1, HMGCL, LAP3, SCAMP3, NHERF2, UFC1, ACADM, ATP5F1B, GNA13, WDR1, CAPZA2, TTN, QKI, FAM162A, BDH1, MBNL1, SCN5A, UCHL3, ME3, CUTA, FAF2, IDH1, STT3A, COX4I1, MYL9, RPL23A, DHX30, CARS2
